Paper: PMC8637769
Gene lists read by software from the paper's tables and supplementary files (Rummagene). Names were converted to human gene symbols, whatever the organism studied; row order is not kept.

Column: Table3.XLSX-Sheet1-Unnamed_1
Caption: Click here for additional data file
Genes (12): OPRK1, CALM1, CYP3A4, CYP2C8, CYP2D6, CACNA1A, OPRD1, ABCB1, OPRM1, CYP2B6, POMC, NR1I3

Column: Table3.XLSX-Sheet1-Unnamed_3
Caption: Click here for additional data file
Genes (141): LPA, KIF1B, GNB4, PRKAG2, SURF1, UCHL1, PNPLA2, ADAM17, PINK1, RET, LRSAM1, IL6, ATP1A1, SH3TC2, NOTCH1, GIGYF2, HSPB1, GLE1, PHOX2B, HTT, PSEN2, PON1, RHCE, ECM1, ABCB1, ZNF687, CHCHD2, NEFL, YARS1, SFRP4, PKD2, PPM1K, TLR5, SP110, NCF1, CD36, SEC63, DNAJB11, HOXD10, GARS1, ADH1C, GATA4, MAPK14, PDZD7, GBE1, PDCD1, GDNF, IRF5, IL10, PHYH, ECE1, NLRP3, IRS1, HLA-DPB1, DHTKD1, MPZ, IRGM, VCP, ATP2C1, SLURP1, DZIP1L, HEXB, FOXD3, INAVA, SAR1B, PLAU, PLEKHG5, POGLUT1, PSAP, PRKN, CRB2, ENPP1, NOTCH2NLC, ABCB4, PKHD1, SQSTM1, NCF2, RAB7A, PON2, LMNA, TNFRSF11B, ZAP70, GBA1, ARPC1B, HLA-DQB1, EGFR, PGAM2, ATG16L1, BCKDHB, HARS1, PROM1, TG, NDRG1, TRIM2, ABCG8, EIF4G1, HFE, GDAP1, AGL, HLA-DQA1, CX3CR1, LIPA, PARK7, MTHFR, APC, BMPR2, SAG, DNAJC6, CALHM1, TBP, MME, HNRNPA2B1, FIG4, DBT, FARSB, PMP2, TNNI3K, MUC1, PDE11A, ZFAT, SLC17A5, GYG1, ABCA1, DHX16, SLC25A16, JPH1, MFN2, ACTA2, SNCA, MPV17, ELOVL4, IL23R, CTLA4, NOS3, CAV3, AIF1, ABCA4, EGR2, COPA, PDE8B, HTRA2

Column: Table3.XLSX-Sheet1-Unnamed_4
Caption: Click here for additional data file
Genes (380): NOX4, CD14, UACA, CCR1, TGFB1, TLR3, CCR7, CD276, GALC, CXCL13, HIF1A, OLR1, ITCH, HEXA, IL22, PLA2G2A, AOAH, MGLL, PSAP, ATP7B, PKD2L2, GHSR, PTGS2, PKD1L1, AKT1, CMA1, CCL26, GPX2, TICAM2, NCF1, PTX3, CCR2, LY86, F11R, NMI, PARP4, CYBA, CYP4F11, C5, SAA1, CTSB, IL10RB, APOE, NOX1, PLA2G4B, ITGA2, CDO1, PSMB4, PKD2, CHST4, CCL20, SERPINC1, GDF15, TNFRSF1A, NFAM1, LTA4H, PLA2G2E, ANXA1, TLR2, IL10, KLRG1, CCR4, S1PR3, KLKB1, SMAD1, CD180, IL17B, ALOX15, ADIPOQ, CXCR4, IL17A, PKHD1L1, ALOX5, PLA2G2D, GLRA1, BMPR1B, CCL8, REG3G, AHSG, PKDREJ, CEBPB, TNFAIP6, PRDX5, TNFRSF4, P2RX7, AIMP1, CALCA, JAK2, EPM2A, PTAFR, NDFIP1, IL27, JCAD, IL17D, ADA, SGMS1, TICAM1, CX3CL1, ALOX5AP, CALCRL, MS4A2, CHIA, PLA2G7, PYGM, C3, IL2, BLNK, GHRL, CXCL1, MIF, PYGL, IRAK2, CCL1, SH2D1A, CXCR1, C4B, SLC6A19, CCL22, CCL23, PKD2L1, IL15, CD47, XCR1, IL17F, IGFBP4, STAB1, BMP2, CXCL9, CCL19, CCL2, IFNG, SCGB1A1, BCKDHB, GPR68, FPR2, ADORA2A, SERPINA3, SERPINF1, SCG2, MAP2K3, IL1B, LTA, AOX1, ITGAL, CCL25, CXCL3, ADRB2, CCL5, BCL6, KNG1, SERPINE1, CCL17, CCL15, ABCF1, RELA, KL, FOS, TLR6, NFKBID, HDAC4, ILRUN, IL2RA, TLR7, PROK2, TPST1, NGF, PSEN2, CYBB, BDKRB1, SIGLEC1, NDST1, VNN1, NLRP12, S100A9, CD44, AFAP1L2, IL23R, IRGM, TGM2, CXCL8, PXK, TACR1, SLC11A1, SCN9A, AGT, ADORA3, PHYH, IL13, ELF3, CLCN1, ORM1, TOLLIP, GBE1, IL36A, SELP, OPRM1, F2R, IL1RN, THBS1, REG3A, PPARG, PDE5A, SCUBE1, PLAA, SLC2A4RG, AZU1, PKHD1, PLA2G4A, NCR3, ACVR1, GPX4, CARD18, PRDX2, NPC1, PRKCA, PLP1, PRNP, PEX7, F9, IL20, LIPA, G6PC1, TLR9, PDPN, MMP25, CCL18, CD24, ITGB6, IL6ST, CLEC7A, APOA2, CHRNA7, TLR10, TNFRSF1B, NOD1, CHST2, NCF2, ELANE, CCL3L3, IL17C, BMP6, PYCARD, CCL16, SLC25A16, MEFV, HDAC9, IL25, NFKBIZ, AOC3, CRP, NF1, TNFRSF11B, IL5, FAS, KDM6B, ZNF687, IL23A, NLRP3, TNFSF4, FASLG, CNR2, C3AR1, NFRKB, AGL, NPY5R, CCL3, NPC2, STAT5A, LBP, LTB4R, GAA, HDAC5, STAT5B, IL1A, GAL, CXCL6, TLR4, SPP1, LIAS, TP73, NFATC4, CCR3, IL18RAP, ASPA, TLR5, ZFP36, CCL13, CCL21, CRH, NT5E, PKD1, HDAC7, CIITA, NFX1, CLCN5, ABCA1, CCL4, NLRC4, SELE, CD40, HRH4, AIF1L, GNS, CXCR2, IL6, TLR1, CCL7, CXCL10, ABCG8, ADORA1, TIRAP, B4GALT1, CCL11, CASP6, NFKB1, ADGRE5, NAGLU, HMOX1, PLA2G4C, APOL3, CCL24, CD163, PKD1L3, LYZ, GATD1, CYSLTR1, AR, CXCL11, LY75, ATRN, IL1RAP, ACE2, NFE2L1, OSM, AIF1, ACP5, VCAM1, NDP, C4A, NFATC3, CNR1, CTNNBIP1, GPX1, MYD88, CXCL2, ADORA2B, CCDC180, S100A12, S100A8, SBNO2, CD40LG, AGTR1, OSMR, FABP4, AGER, IL9, CCR5, BDKRB2, EDNRA, TAC1, LY96, HMGB1, BCKDHA, TLR8, RXRA, F3, BEST1, HRH1, IFNA2, CHST1, RAC1, PKD1L2, ITGB2, TNF, ABCA4, UCN, RIPK2, INS, MRE11, EPHX2

Column: Table3.XLSX-Sheet1-Unnamed_5
Caption: Click here for additional data file
Genes (63): PTAFR, PTGS2, MAPK14, OPRK1, LTB4R2, TLR9, TNFRSF1A, MADCAM1, GABRA3, NFKB2, PPARG, ESR2, TPSAB1, GLP2R, NR3C1, HTR4, PDF, DHFR, GABRA2, SELE, FAP, P2RX7, RELB, GABRA5, ICAM1, GABRB2, IL23A, MAPK12, ESRRA, GABRA1, NTSR1, ITGA4, IL23R, DHODH, TBXAS1, RET, GABBR1, GABBR2, GSR, ESRRB, CNR2, IFNG, CHRM1, IL12A, SLC6A11, PTGS1, CXCR2, NOD2, NFKB1, REL, RELA, IL10RB, TNF, CXCR1, LTB4R, DRD2, SLC6A1, CXCL10, ESRRG, PDE2A, IL10, GABRG2, ADAM17
